Paper: PMC10005937
Source: Rummagene, which extracts columns of genes from supplementary tables. Genes are given as human symbols even where the study used another organism, and not in the table's order.

Column: 41380_2022_1926_MOESM2_ESM.xlsx-Supplementary_Data_3-Unnamed_3; 41380_2022_1926_MOESM2_ESM.xlsx-Supplementary_Data_3-Unnamed_4
Caption: correction for multiple hypothesis testing in both cerebellum (~8000) and temporal cortex (~5000; Data S**1**)  Supplementary Data
Genes (80): CYB561, RBCK1, HS3ST5, CTSB, MYO15A, INPP5D, LILRB2, CLNK, BLNK, WDR81, CD2AP, FOXF1, SHARPIN, SEC61G, CLU, ANKH, ADAMTS4, NCK2, GRN, KAT8, JAZF1, DOC2A, SIGLEC11, RHOH, PRKD3, COX7C, ECHDC3, IQCK, RASGEF1C, CSTF1, APOE, PICALM, EPHA1, CR1, SLC24A4, IDUA, ANK3, ABCA7, ADAM10, SCIMP, SPI1, CD33, PRDM7, FERMT2, SLC2A4RG, SPPL2A, PLCG2, ZCWPW1, WDR12, MEF2C, PLEKHA1, IL34, TSPAN14, APH1B, MAF, CTSH, SNX1, MME, AGRN, SORL1, TMEM106B, TPCN1, HAVCR2, HLA-DRB1, ICA1, ADAM17, ABCA1, GPR141, SORT1, TSPOAP1, BIN1, TNIP1, APP, KLF16, MS4A6A, NTN5, ADAMTS1, WWOX, UMAD1, ALPK2
